Source: Rummagene, which extracts columns of genes from supplementary tables. Genes are given as human symbols even where the study used another organism, and not in the table's order.

Genes (7): FBXO21, MCOLN3, PCNX3, RPGRIP1, SLC22A1, SPTAN1, ZBTB40
Column: mmc1.pdf-0-Gene; mmc2.pdf-8-Gene

Paper: PMC12744860
